Paper: PMC10678328
Gene lists read by software from the paper's tables and supplementary files (Rummagene). Names were converted to human gene symbols, whatever the organism studied; row order is not kept.

Column: 10038_2023_Article_1186.nxml--Protein
Caption: There are **1**  The results of the PWAS of VTE, followed by Mendelian randomization and COLOCPWAS z-scoreF2F11ABOPLCG2LRP4PLEKKLKB1PROCKNG1THBS2SERPINA1RARRES2CELGP6SERPINE2SERPINA10OBP2BEFEMP1F5MSR1
Genes (20): CEL OBP2B SERPINA1 PROC PLEK LRP4 PLCG2 ABO GP6 MSR1 EFEMP1 F11 SERPINE2 RARRES2 KLKB1 F5 SERPINA10 THBS2 KNG1 F2
